Source: Rummagene, which extracts columns of genes from supplementary tables. Genes are given as human symbols even where the study used another organism, and not in the table's order.

Genes (6): CHD7 FGFR1 POLR3A PROP1 SRA1 WDR11
Column: fendo-11-00626.nxml--Gene
Caption: be deleterious by at least two prediction tools using the PredictSNP consensus classifier (22) (**Table 3**)  Prediction analysis of the variants identifiedWDR11SRA1CHD7FGFR1POLR3APROP1

Genes (58): ANOS1 CHD7 DLK1 DMXL2 DUSP6 EBF2 FEZF1 FGF17 FGF8 FGFR1 FLRT3 FSHB GHSR GNRH1 GNRHR HESX1 HS6ST1 IGFALS IGSF1 IGSF10 IL17RD KISS1 KISS1R LEP LEPR LHB LHX3 LIN28B MC4R MKRN3 MSX1 NR0B1 NR5A1 NSMF OTUD4 PCSK1 PNPLA6 POLR3A POLR3B POU1F1 PROK2 PROKR2 PROP1 RNF216 SEMA3A SEMA3E SEMA7A SOX10 SOX2 SOX3 SPRY4 SRA1 SRY STUB1 TAC3 TACR1 TACR3 WDR11
Column: Table_1.DOCX-0-Gene
Caption: Variants in selected genes with biological involvement in the GnRH neuronal system and CHH (**Supplementary Table 1**)  Genes with biological involvement in the GnRH neuronal system and CHH selected for variant analysis of the WES. For each gene the corresponding genetic and phenotypic information is indicated. The mean target coverage of the target region for each gene is designated in a separate column  Click here for additional data file

Paper: PMC7485345
